Paper: PMC6833267
Gene lists read by software from the paper's tables and supplementary files (Rummagene). Names were converted to human gene symbols, whatever the organism studied; row order is not kept.

Column: 12883_2019_Article_1509.nxml--Gene_symbol
Caption: the full names, abbreviations and functions for these hub genes are shown in Table **7**  Functional roles of hub genesTRP53RRM2RRM2BRRM1VCPMPP4
Genes (6): MPP4, RRM1, RRM2, RRM2B, TP53, VCP
